Gene lists read by software from the paper's tables and supplementary files (Rummagene). Names were converted to human gene symbols, whatever the organism studied; row order is not kept.

Genes (9): EPS8L2 MUC3B REG3A PDXP ALDOB EPHB3 APOA4 HDAC5 SEMA3F
Column: 1471-2164-9-209.nxml--PCR_Primer_Pairs
Caption: Quantitative real-time PCR using external standards was performed with gene-specific oligonucleotide primer pairs (Table **1**)  Oligonucleotide sequences used in quantitative real-time RT-PCR analysisHD5REG3ARELMBEPS8L2MUC3BPDXPAPOA4SEMA3FEPHB3ALDOBBActin

Paper: PMC2394537
